Gene lists read by software from the paper's tables and supplementary files (Rummagene). Names were converted to human gene symbols, whatever the organism studied; row order is not kept.

Genes (13): PPP1R16A, ACTB, SYP, PPP1CA, GAPDH, PPP1CB, NES, PPP1R16B, ID1, PPP1R12A, MAP2, TUBB3, PCNA
Column: ijms-24-17360.nxml--Gene_Name
Caption: on SDS-PAGE, and MS/MS analysis was performed. Fifty-seven potential TIMAP interacting partners were identified (**Table 1**)  GST–TIMAP binding proteins of SH-SY5Y nuclear fractionPLECDHX9XRN2EEF2THRAP3HNRNPUBCLAF1SFPQNCAPH2RBMXPPP1R16BPOLDIP3ANXA2EEF1A1TNFAIP1CAPRIN1HNRNPA2B1GNB2L1SLC25A5RPS3HNRNPA1RPS2HNRNPH1CBR1RPS3APPP1CBCBR3RPS4XPYCR2PYCR1HNRNPFNUDT21YBX1SRSF1HNRNPA0ALYREFATP5OTECRLRPL5RPS9RPS5RPS7RPS11RPL8HIST1H1CRPL17RPL9RPL10RPS6RPL24SRSF3UBA52RPL21RPL26RPL23AHIST2H2ACRPL29

Paper: PMC10744335
